Gene lists read by software from the paper's tables and supplementary files (Rummagene). Names were converted to human gene symbols, whatever the organism studied; row order is not kept.

Genes (95): ENPP2, DEFA3, FKBP7, CHI3L1, DAG1, ERP29, ORM1, EPDR1, CLSTN1, DEFA1, MGP, SERPINB5, ELN, C4B, FKBP2, ACTA1, LCN2, TGOLN2, SPARCL1, CNPY2, DHRS11, GRN, SRPX2, SDCBP, LTBP1, SERPINB4, EFNB1, IL36G, INS, DNASE2, GBP2, CES1, CFL2, C6, A2ML1, PTPRG, SFRP1, SCGB1D2, TFRC, SBSN, HBB, PSAPL1, RNASET2, LY6D, IDE, GNB2, TIMP4, ERAP1, MCFD2, PRDX4, ERP44, PODN, LAMP1, STATH, ORM2, SERPINB2, APOC1, TUBA4A, ABI3BP, FBN2, KLK7, C1QTNF1, ANG, SLIT3, CTSC, DPYSL3, ITM2B, FAU, CD59, GM2A, VIT, CPM, HBD, SLURP1, CTSZ, CXCL12, PCDHB12, PTPRM, LAMB2, OMD, ACTB, LRRN4CL, AOC3, SUMF2, OAF, RNASE7, CALU, SRGN, TSHZ1, TTN, GLB1, HEBP1, SFN, ENO3, C1RL
Column: 13019_2026_4649_MOESM2_ESM.xls-Supplementary_table_1_Brown_adi-Brown_adipocytes-relatd_genes_list

Paper: PMC13615575
